Paper: PMC8239129
Source: Rummagene, which extracts columns of genes from supplementary tables. Genes are given as human symbols even where the study used another organism, and not in the table's order.

Column: fvets-08-680539.nxml--Mouse
Caption: can also be used to label pig, sheep and cow embryos (Figure 3 and **Table 3**)  Lineages-specific antibodies that label ungulate embryosOCT4NANOGSOX2CDX2GATA3GATA6GATA4SOX17FOXA2TEOMES
Genes (12): TEAD4, PDGFRA, SOX2, ELF5, GATA6, GATA4, EOMES, NANOG, SOX17, CDX2, POU5F1, GATA3

Column: fvets-08-680539.nxml--Marker
Caption: can also be used to label pig, sheep and cow embryos (Figure 3 and **Table 3**)  Lineages-specific antibodies that label ungulate embryosOCT4NANOGSOX2CDX2GATA3GATA6GATA4SOX17FOXA2TEOMES
Genes (11): EOMES, GATA3, CDX2, SOX17, TBXT, POU5F1, SOX2, NANOG, GATA4, FOXA2, GATA6
